Paper: PMC11324669
Source: Rummagene, which extracts columns of genes from supplementary tables. Genes are given as human symbols even where the study used another organism, and not in the table's order.

Column: 12308_2024_Article_593.nxml-Table_1-Gene_name
Genes (12): FANCA, PIM1, KMT2D, CCND3, TNFRSF14, ARID1A, BCL2, PXDNL, MYC, SF3B1, SOCS1, TSC2
